Paper: PMC12604238
Gene lists read by software from the paper's tables and supplementary files (Rummagene). Names were converted to human gene symbols, whatever the organism studied; row order is not kept.

Column: 40001_2025_Article_3355.nxml-Table_2-Hub_gene
Genes (5): ALDH1A1 CALM1 CCNA2 H2BC15 SH3GL1
